Paper: PMC8484331
Source: Rummagene, which extracts columns of genes from supplementary tables. Genes are given as human symbols even where the study used another organism, and not in the table's order.

Column: fmed-08-724344.nxml--Unnamed_0
Caption: and modulation of genes related to epidermal turnover, skin barrier, inflammation, and matrix remodeling (**Table 1**)  Phytol effect on skin-related genes in 3D epidermal skin equivalent (EPI200)FN1KLK6HBEGFTNCLORALOX12BHAS3ALOX12PTGS2MMP3
Genes (9): ALOX12 ALOX12B FN1 HAS3 HBEGF KLK6 MMP3 PTGS2 TNC
